Paper: PMC8985800
Gene lists read by software from the paper's tables and supplementary files (Rummagene). Names were converted to human gene symbols, whatever the organism studied; row order is not kept.

Column: supplementary_tables_pbz024.xlsx-Table_3-Supplementary_Table_3_Validation_and_Prognostic_significance_of_CNVs_observed_in_oncogenes_and_tumour_suppressor_genes_across_DLBCL_cell_lines
Caption: 4 ABC were included for this study (complete CNVs are listed in CNVs in **Supplementary Table 1**)  Click here for additional data file
Genes (85): ABL2, AKAP9, ARNT, ATF1, BCL6, BCL9, BMPR1A, CARS1, CBLB, CCND2, CDK6, CDKN2A, CDX2, CEP43, DEK, EGFR, EIF4A2, ERC1, ERCC5, ERICH1, ETV5, ETV6, FANCE, FAS, FCGR2B, FCRL4, FGFR3, FLT3, FOXO1, FOXP1, H4C9, HIP1, HMGA1, HSP90AA1, HSP90AB1, IKZF1, IRF4, JAK2, KDM5A, KRAS, LCP1, LHFPL6, LIFR, LMO1, LPP, MAP2K4, MLLT11, MLLT3, MUC1, MYC, NCOA1, NCOA2, NFIB, NOTCH2, NSD2, NTRK1, PAX5, PDE4DIP, PIM1, POU2AF1, PPARG, PRCC, PRDM16, PRRX1, PSIP1, PTEN, RAF1, RB1, REL, RHOH, RUNX1T1, SRGAP3, SRSF3, SUFU, TFEB, TFRC, TP53, TPM3, TPR, TSHR, WRN, WT1, ZBTB16, ZMYM2, ZNF384

Column: supplementary_tables_pbz024.xlsx-Table_4-Unnamed_1
Caption: 4 ABC were included for this study (complete CNVs are listed in CNVs in **Supplementary Table 1**)  Click here for additional data file
Genes (23): BMPR1A, CDK11A, CNOT1, DEK, ERICH1, EZR, FKBP5, MAPK8IP3, MAPT, MICAL3, MITF, NCOR1, PAX5, PRKCA, RORA, RPTOR, SPIDR, SUFU, SYNGAP1, TNN, TRIO, TRPS1, WNK1
